Paper: PMC11045877
Gene lists read by software from the paper's tables and supplementary files (Rummagene). Names were converted to human gene symbols, whatever the organism studied; row order is not kept.

Column: mmc1.pdf-0-Gene; mmc2.pdf-28-Gene
Genes (37): TTC34, COQ8A, BFSP2, TMEM242, DPP6, ROBO2, TPO, PRKCZ, STOX2, AHRR, SCNN1D, BPHL, SMOC2, SNTG2, CLPTM1L, ADAP1, FBLN7, SLC12A7, LMLN, TERT, CHCHD6, SORCS2, PDE6B, PCGF3, PXDN, CROCC2, MLPH, MUC4, CHLSN, RIPK1, CEP72, SMYD3, TMEM163, D2HGDH, EIPR1, NKD2, PTPRN2

Column: mmc1.pdf-1-Gene; mmc2.pdf-29-Gene
Genes (48): FOXN1, DLGAP2, VPS53, INPP5A, RASA3, ARHGAP39, ZNF516, MUC19, TMEM132C, TMEM120B, GRTP1, ERICH1, ADCK5, TMEM132D, TEX19, ADARB2, SLC7A1, RPH3AL, SLC66A2, ABR, BRF1, NXN, TMEM132B, ENTPD8, NCOR2, BRSK2, PXMP2, CANT1, PKP3, CD5, TSPAN9, SIGIRR, LMF1, MIMS1, EXD3, B4GALNT3, JAKMIP3, RPTOR, DPH7, TTF1, CACNA1B, ERC1, QTGAL, GALNT9, NCAPD3, DNAH10, RNF213, TRAPPC9

Column: mmc1.pdf-2-Gene; mmc2.pdf-30-Gene
Genes (16): OPRL1, PARVB, HSF2BP, PPP2R3B, CFAP61, PPP6R2, NLRP4, GRAMD4, IL3RA, CDH4, DHRSX, MYT1, TRPM2, CACNG7, GMEB2, ZBTB45
